Source: Rummagene, which extracts columns of genes from supplementary tables. Genes are given as human symbols even where the study used another organism, and not in the table's order.

Genes (38): CCND3, CDK6, GATA3, FLT4, BRCA1, IDH1, ESR1, CTNNB1, CCND2, EZH2, APC, CDK4, CCND1, FLT1, AKT1, DDR2, GNA11, DPYD, GNAQ, ERBB2, CSF1R, AKT2, FGFR2, CD274, FGFR3, BRCA2, ARAF, FBXW7, JAK2, BRAF, FGFR1, FLT3, CDKN2A, AR, IDH2, EGFR, ABL1, ALK
Column: ccr-22-1281_supplementary_tables_s1-14_suppts1-14.docx-5-Gene
Caption: Supplementary Table S1. Selection Criteria; Supplementary Table S2. Recruiting Sites, Principal Investigators, and Patient Numbers; Supplementary Table S3. Study Members; Supplementary Table S4. List of antibodies used for immunohistochemistry analysis; Supplementary Table S5. Cutoff values for the quantitative assessment of biomarkers by immunohistochemistry; Supplementary Table S6. The 77-gene panel by the AVENIO ctDNA Expanded Kit used for targeted NGS on plasma samples; Supplementary Table S7. Representativeness of study participants; Supplementary Table S8. Association of baseline clinical and pathologic characteristics of trial participants included in the efficacy analysis with clinical benefit; Supplementary Table S9. Relative dose intensity and drug discontinuation; Supplementary Table S10. All causality AEs according to NCI-CTCAE version 4.0.3 occurring in at least 5% of the patients; Supplementary Table S11. Adverse events of special interest according to NCI-CTCAE version 4.0.3; Supplementary Table S12. Baseline clinical and pathologic characteristics of trial participants included in the retinoblastoma and signature subsets; Supplementary Table S13. Tumor best response according to RECIST version 1.1 of trial participants included in the retinoblastoma and signature subsets; Supplementary Table S14. Association of biomarkers and composite signatures with clinical benefit  Click here for additional data file

Genes (36): MAP2K1, NF2, MSH2, PTEN, KIT, VHL, NTRK1, SMAD4, PDGFRA, KRAS, ROS1, MTOR, MLH1, PMS2, TP53, PIK3R1, MSH6, PTCH1, TSC1, NRAS, NFE2L2, PDCD1LG2, PDGFRB, KDR, PIK3CA, RAF1, RET, RNF43, SMO, MET, STK11, RB1, UGT1A1, TSC2, KEAP1, JAK3
Column: ccr-22-1281_supplementary_tables_s1-14_suppts1-14.docx-5-Gene_1

Paper: PMC9811162
